Source: Rummagene, which extracts columns of genes from supplementary tables. Genes are given as human symbols even where the study used another organism, and not in the table's order.

Genes (2257): RPL10, ACTN4, C5orf22, HEATR6, PSMA5, DCTN2, PRPF6, RAB9A, ANP32B, PITPNB, FIP1L1, ERI1, SPTLC1, NAA30, BZW1, BICD2, UBQLN2, TJP2, OPA1, MRPL47, TBL2, U2AF1, CNPY2, GAPVD1, NCSTN, MOSPD2, ACSL1, MIX23, COQ8A, HSP90AA1, PSMA1, CNOT9, EIF3F, ARHGAP18, ROCK2, FBXL5, MIF, ACTR1B, ASRGL1, RRM2B, GGH, PALLD, GOPC, CIAO2B, CCT3, PITRM1, THOP1, GSN, LARP4, TRIP10, ATL3, RSU1, SERBP1, YIPF5, PAFAH1B2, S100A13, PFKM, EEF1B2, CYC1, LAMTOR1, NOP9, SLC3A2, CLPX, HNRNPM, ARG1, FN3KRP, MSMO1, FASTKD5, CNN2, ATP5PB, PPIL4, TPGS1, NAPRT, BID, SNW1, EHD2, EPS15, GOT2, PACSIN3, SRSF6, KRT4, LEO1, SHOC2, CYRIB, CSK, RBBP4, NUF2, KARS1, MINPP1, IPO8, TCERG1, SEC24C, CLTA, SCAMP3, UEVLD, SERPINB1, S100A11, AP1G1, CHID1, BAG2, MAPK14, GPKOW, ACAA2, ILF2, PSMB2, ETF1, ANAPC2, ADPGK, IFT25, MISP, ANKLE2, MANF, TSG101, SNF8, KRT10, CCT6A, GGCT, MVD, DDX39A, G3BP1, RPL37A, GAA, PAFAH1B1, EIF5B, SUPT16H, DHCR7, PHAX, SRP68, EIF2S1, ANXA3, PREP, SPAG7, ISG15, RPS18, LTV1, UBXN1, CYCS, ATP6V1A, RPS14, CBS, RARS2, F8A1, SHTN1, CFL1, EXOSC8, DDOST, DUT, AK3, DDX21, DRP2, ZNRD2, EIF4B, TWF2, GLMN, IFIT5, RCN1, RCC2, DDB1, B4GALNT2, CCDC15, PDIA3, RFC3, PRCC, PSMD9, ARHGAP1, NUFIP2, ACADSB, COMT, GOLGA5, RPL32, CFAP57, CNPY3, GFM1, PPIB, YIF1B, PREX1, NOP58, JPT1, GSTK1, CEP43, SAAL1, ZC3HC1, B4GALT1, WDR45B, PTGFRN, NDUFS2, KDM3B, P4HA2, SNX6, RTN4, UBE2I, IMPDH1, SIL1, MAT2B, AIFM1, CLINT1, SRSF1, S100A6, RPL15, KRT5, COPA, NIBAN1, DFFA, NME3, PSMD13, CHEK1, KRT80, LRRC59, MSN, OXCT1, LRSAM1, NIPSNAP3A, PLCG1, TSC22D4, HS2ST1, QPCTL, ERGIC1, ENOPH1, RPS23, PAPSS2, RTCA, SRP72, TSLIG3B, GADD45GIP1, PSMB4, DDX46, IGFBP7, PRIM1, TXN, KRT19, SWAP70, NES, CCT8, PELO, LRPAP1, AKR1B1, ZC2HC1C, TP53RK, CTBP1, HMGB2, FKBP5, ATRN, SND1, PIGS, TPD52L1, ARF6, PPM1G, BAG1, PSAT1, LSM1, IDH3A, GINS3, GMDS, PAICS, FKBP3, ABCF2, ACACA, TARS1, PGLS, GLTP, ACAT1, ATP1B3, ANKZF1, ARF4, CTSB, VKORC1L1, ATL1, RPS25, NOC3L, LGALS1, RPL3, GDAP1, OGA, AARS1, FUS, PYGB, TGM3, FLOT1, EWSR1, GPI, IST1, SMC2, CS, TLN1, FN3K, PPL, TUBA4A, FRG1, TRMT10C, HSD17B4, SNCA, CARHSP1, RNASET2, DSG1, RPL27, SNRPA1, RAD23A, ACAD9, RPL28, HSPH1, ALDOA, SRSF5, TRMT1, PPID, DSP, BAX, LNPEP, SSU72, CMBL, SERPINB6, ANXA10, FSCN1, ALDH2, TDRKH, FABP5, PSMG2, NUP205, ESYT2, PHB2, RUFY1, MRPL49, RAB1B, PFDN4, ACTB, PFN2, ARFIP2, GBP2, MAPRE2, NT5DC2, EMD, ARL2, AGAP3, MRPS18B, PPP1CB, RUVBL2, RBM14, IDH3B, GALNT7, DNAJC17, HINT3, NADK2, UNC45A, MMUT, PSME2, ANXA11, HOOK3, EIF4A3, SRSF7, PDCD6, MRPL4, BCAT2, HDAC2, HRNR, YWHAH, NTMT1, HNRNPK, GRIPAP1, LMNA, FXR1, ZCCHC8, TXNDC5, PPP2R5E, CAD, ANXA5, RPL34, SSB, PSMC1, POFUT2, DSTN, NOC2L, KRT6B, MYO1C, TGM1, GAPDH, SEC23A, ADRM1, TMEM63A, TRIP13, MSH2, COPS6, DHPS, AHNAK, API5, ZYX, PHB1, LSM2, KPNA2, TWF1, NRBP1, EBP, MAPRE1, NUP93, BYSL, PRDX6, CNPY4, PDCD5, SHMT2, LONP1, SMS, TSLIG1, PFDN2, MRPL24, PLEC, C5, STOML2, RPL36, RNPEP, PEX11B, HYOU1, ARAF, SH3BGRL3, EIF3M, MFF, ASS1, YBX3, VPS29, TYMS, GIPC1, SARS2, PAIP1, DAP3, ZNF207, TKT, CAT, SNU13, MAN1B1, CFL2, HSD17B12, RPS13, DDX42, DYNC1LI2, PSME3IP1, TFRC, DHODH, DHRS7, MYH9, PRKAR2A, OGFOD1, SLC7A5, NUP107, MRPL38, SUB1, DIABLO, OTUB1, TMED9, IDH2, RPL22, IGF2R, RPS24, SORD, TPM4, LMAN2L, RPS15A, EMC2, S100A8, ACLY, LZIC, VAPA, PRDX1, SLC25A3, UROD, ASPH, MCCC1, COMMD2, FIS1, STT3A, NUP214, PSMD6, LRRFIP1, NAA15, PSME3, CAPN1, RPA3, ATP5PD, ZC3H15, PEBP1, AP3D1, RPL18, MRPL14, EDC4, RAB5C, DRG2, MTHFD2, MAP2K1, MCM7, PSMA4, PYCR1, POFUT1, KYNU, SMU1, MMAB, FLG2, RB1CC1, GDE1, HINT2, FARSA, DPP3, ADISSP, GART, NHERF1, SDF4, PEX19, KRT2, SPCS3, ATIC, MCM2, NQO2, DYNC1I2, TPD52L2, RPS21, ABCD3, NUB1, LRRC47, ANXA7, TBL1XR1, ATP6V1C1, TXNRD1, NUP50, NCLN, NNMT, GCC1, CLU, RPL23, LSS, ACOT7, CPOX, RCN3, AIMP1, PTRH2, HSPA2, DNAJC8, NAPA, RAP1GDS1, KDSR, HEXA, FTH1, PMVK, ISOC1, NUDC, RPS6, ZNF77, TPD52, NUBP2, IDH1, DSC1, TUBB3, CHMP7, TARS2, DPM1, ATP5F1C, ILF3, PSMD12, IFT74, PPCS, GIGYF2, NPRL2, HIBADH, RRP1, GALM, FOXRED1, KPRP, MESD, HADH, SBDS, TUBB6, RAB35, KTN1, PCNA, NPEPPS, ANXA1, RPS5, EMC1, CTSZ, HNRNPF, FEN1, TPR, SEC13, ARPC3, GNPNAT1, GYS1, PEPD, EXOC3, VPS37A, LARS1, ACP2, ATL2, BUB3, ACO1, VAT1, AASDHPPT, XPOT, PRDX5, FAM3C, TSR1, MAD1L1, GLS, PRPS1, BABAM1, FKBP10, NUDCD1, PCBP1, LMAN2, RPS11, VIPAS39, FTO, PPIL3, WDR77, APEH, SHMT1, LYRM7, CLTC, PBXIP1, OLA1, NCAPD2, SART3, AIFM2, NT5DC1, LARP4B, CCDC6, EBNA1BP2, VAPB, ATG13, PACSIN2, USO1, DNAJB11, SEC61B, HNRNPU, MYL6, SOD2, MAP4, TFG, MVP, GLB1, FAM120A, HK1, HSP90AB1, TRIM33, THUMPD1, RILPL1, SCARB2, PFAS, PIP4K2C, RUVBL1, EEF1G, PGAM1, GOSR1, MPI, ACACB, UBL4A, TRIML2, CRELD2, CSNK2A2, SNX24, TMEM214, WNK1, CHMP5, KRT18, ASMTL, PIR, FXN, DLST, PPP5C, TYMP, LZTFL1, CISD2, RALA, PGD, PDHB, PMM1, NIBAN2, GPD1L, EXOSC6, RAB18, VPS28, HLA-A, ERLIN1, FLNC, RPL13, JMJD6, PPP2R5C, RPL30, SPTLC2, USE1, CBFB, DNM1L, ACAT2, NOLC1, NAGK, H1-5, HADHA, USP14, NMT1, GDI2, NUP153, VPS33B, CC2D1A, ELOB, HADHB, CTPS1, PYM1, STX7, SNRNP70, COLGALT1, HACD3, NAA50, KRT8, RRBP1, PRPF31, DCK, NUP43, ATXN2L, RFC4, FKBP4, RBM8A, MICU2, EIF2A, TTC9C, DNAAF5, STK26, MRPS23, TECR, HSD17B11, PPP1CC, CLPP, HIBCH, RRM1, MAPK3, MLEC, SNX12, MYBBP1A, DCTD, CCT4, IKBKG, GALK1, CCDC47, ASF1B, NSDHL, RPL11, VTA1, KHDRBS1, MARCKSL1, RAB3GAP2, CFAP20, VPS26A, TTI2, LIMK2, SNRPE, SF3A3, XPO7, WDR44, MAGT1, HGS, CAPG, KRT78, MRPS34, KMO, PES1, FAM162A, CNP, ANXA4, CDC37, MYH10, GRSF1, SDHA, EPHX1, SELENBP1, PWP1, DPP7, CCT7, SEC22B, ACP6, EZR, TMED1, LCLAT1, EIF3H, P3H1, SFXN1, RIC8A, CLGN, RAB5A, NSFL1C, COPG2, ALDH5A1, RETSAT, GSS, NCK1, FAU, NUP54, EXOSC2, FHIP2A, HCCS, UCK2, NUP58, HNRNPA0, GTF2F2, MRPL43, CCDC43, NUDT4, AGR2, SETD3, PURA, SUPT5H, MAN2A1, PA2G4, WFS1, RPL7, ATP2A2, PCCB, TOR1AIP1, THRAP3, CAPZA2, PTBP1, EIF2AK2, RCN2, S100A16, PGK1, RPLP2, BLMH, AAMP, ITGA3, PPFIA1, DERA, SLC35E1, ETFA, IPO9, CAPZB, NME1, SERPINB5, PSMD3, RAB5B, NIPSNAP2, GRPEL1, PSMB7, NUBP1, OPA3, PSMD5, XPO1, C9orf78, GSDME, PRCP, TRAF3, PMM2, PPP4R2, ME2, SRP14, VAV2, HSPE1-MOB4, RWDD1, PRPF19, ACTBL2, UBXN4, SH3GLB1, PDCD6IP, UBA1, TACO1, VPS26B, CTSA, PTGR1, KRT16, USP10, CDC42, CARM1, GAMT, OAS3, TPI1, DCXR, ALCAM, COPZ1, FKBP8, PSMD2, TRADD, PGM1, MTPN, POLDIP2, ITPA, PEF1, SCD5, ARL6IP5, ETHE1, ACTL6A, CACYBP, S100A9, TNPO3, G6PD, PUF60, ARMC6, SRPRB, CTNNBL1, ECI2, UXT, SIGMAR1, RBM10, NPLOC4, RFC2, SLC75A1, RPL5, DHX9, MDH2, GCLM, PDHX, TOMM34, RPS20, RPS17, GRWD1, SOD1, EIPR1, PTGR2, RABAC1, HDGFL2, AFG2A, ABCF1, SNX1, WDR55, EXOC4, ARFGAP1, USP39, DYNC1H1, TUBAL3, GMPPA, TRIM28, ERP29, ATP6AP1, MRPS35, FUBP3, LGALS3, UFL1, OXSR1, GLO1, ARFIP1, PFKP, ATP6AP2, SOWAHC, EIF6, KIFBP, EIF4H, IDE, CARS1, UBLCP1, MTHFD1L, SYAP1, PRDX3, CBR1, PLIN3, PIP4K2B, SSR4, SCCPDH, CLIC4, SCYL1, RPL7A, VIM, TIMM50, DYNC1LI1, GNE, TUBB8, UBE2M, ADSS2, PPOX, SKIC8, UBQLN1, DECR2, SAE1, BLVRA, LAP3, M6PR, ECH1, GOT1, U2AF2, UCHL5, FAM114A2, PYCR2, LARP1, EIF2B5, DDAH2, SBSPON, GLA, ADSL, STUB1, PLXNB2, VPS35, MRPL46, WDR1, LMNB1, CHMP1A, PLAA, RBM12, IPO5, HMMR, FARSB, EIF3I, VKORC1, RAB34, PTER, UBA5, U2SURP, RALB, BCS1L, KMT2C, TRIM21, RAB7A, RTF1, PRUNE1, DCPH1, PSMC5, TXLNG, HSDL2, GPD2, SLK, SCPEP1, SRA1, RTRAF, TUBB4B, GCDH, ACADVL, NAMPT, MRPS30, PRPS2, RIDA, CHCHD3, NENF, ERGIC2, CDC37L1, BSG, SEC63, DRG1, CCT2, COPS7A, ALDH7A1, CPSF6, CNDP2, ACTG1, PTS, CAPRIN1, KRT6C, RPL21, NCEH1, PRMT7, NONO, SRM, HEBP1, PPIA, OAT, CTTNBP2NL, SUGT1, RPLP1, HSPA8, DSC3, TNPO2, LTA4H, RHEB, IPO7, NXF1, UPF1, RPTOR, ABCB6, HTATIP2, AUP1, MRPL2, NAE1, NUDT9, TMEM245, ACADM, NUDCD2, IPO4, FASTKD4, RPL38, LYPLA2, AKAP8, BLVRB, NMI, DNAJC2, EXOC5, RBM42, SUGP1, PGP, GSTO1, ARPC5, STRAP, CPS1, DNPH1, HUWE1, HNRNPUL1, FKBP2, PCK2, HNRNPR, PATL1, MAP2K6, NEU1, MBOAT7, PPT1, BCLAF1, QSOX2, SMTNL1, PLP2, PSMD14, SLC30A7, RETREG3, DLD, RAB14, GALE, ALDH1A3, STK24, RBBP7, EIF4G2, LPCAT1, BST2, RPL18A, CEBPZ, GSDMA, FAH, ACTR3, XPO6, BAG5, PPP2R1A, FLNA, STIP1, PPA1, EIF3B, TTI1, MAN2B1, PEX13, CUL4B, HSPA14, FASN, PPME1, PRDX2, TRNT1, SNRPB2, TBCB, TMED10, TALDO1, CSTF1, SNAPIN, ACBD3, RDH11, GLRX3, TBCA, ANXA6, ZPR1, PTPN1, MMS19, TSLIG3A, LAMP1, RPRD1B, LAMB1, LIPA, PSMG3, PSMD10, RAB23, ENAH, SPATS2, APP, SUMO1, PIP, SPART, MCM4, CORO1C, PFDN1, DIS3, DNAJC1, PGRMC1, NXN, ARCN1, SPN, ACP1, TMEM161A, MAD2L1, DYNLT3, RPL14, BCCIP, HNRNPD, PDCD4, CPT2, RBM47, ATP6V1H, ZNF117, PRMT3, EXOC7, CRTAP, LASP1, RPS9, PPA2, CPT1A, PCCA, NAP1L4, MRTO4, LMO7, PSMG1, ATP6V1D, COG4, CHMP4B, RBX1, CAPZA3, HNRNPH1, LYPLA1, VAMP7, TMEM33, TMX4, DCP1A, ELAC2, NHLRC2, POU2F2, NARS1, PSMA3, EPS15L1, SPTBN1, CTNNAL1, KLC4, BRI3BP, MOGS, RPN2, DLAT, GDA, CDK2, AIMP2, CRKL, RPS3A, PLS3, CLIP1, ABCF3, CYP51A1, MSH6, TAMM41, SF3B2, NDUFAF7, EIF5A, LDHA, MGME1, TXLNA, WARS1, MCCC2, SEL1L, TRAFD1, OSBP, QDPR, REXO2, AKR1C3, MPST, RPA2, PSPC1, ABHD14B, PTCD3, UBE2Z, ACSL4, HSD17B7, SEC16A, NACA, QKI, ATXN10, ITGA1, DDX17, FLOT2, MPDU1, SF3B1, SF1, NANS, PITPNA, FBH1, PARK7, UGGT1, COPS5, VARS1, CDR2L, PDS5A, DPYSL2, STAT6, TELO2, UBE2K, DDAH1, MAPK1, SBSN, UBE2H, NSF, YARS1, SF3B4, DKC1, MRPL3, RPS2, AAAS, AACS, FBXO2, HMGCL, TIMM44, CAST, NIF3L1, SORT1, EIF5, PRKRA, C1QBP, YWHAB, ADPRS, POLD2, NPTX1, CDA, GCN1, ALG1, MCM6, RBM39, BNIP1, CKAP4, NUDT12, TUBA1B, NELFE, ANKFY1, QRICH1, DDI2, VBP1, UBE3C, CHERP, USP5, TM4SF1, COASY, MRPS31, DECR1, COG7, COPS8, MRPL53, SART1, ATP5F1B, PPP4R3A, SAMHD1, UBE3A, SURF4, PHPT1, GCA, FAM114A1, AGO2, TAGLN2, AP1M1, RPS27, GPS1, POGLUT3, CASP8, SYPL1, TPM1, NPM1, CDC123, DARS1, ALB, HBS1L, NAPG, TUBB, NTMT2, YWHAG, CTPS2, APMAP, PEG10, GUSB, UMPS, PNPT1, PLPBP, CLASP1, CD46, CALU, HEXIM1, LMAN1, CUX1, CYB5B, CCT5, GABPA, BCAP31, HTATSF1, RAD23B, HNRNPAB, CRYZL1, SET, GOLGA3, KPNB1, RBM17, RPS16, LGALS3BP, FUBP1, FERMT2, MAGEB2, ACOX1, CALD1, ENO1, PRR14L, MRI1, LEMD2, ARHGDIA, CTSC, LACTB2, PLIN4, CUL4A, PABPC4, TIGAR, RPL29, PNP, DNAJA1, CYB5A, PPP1R12A, FUNDC2, IDI1, RPS7, GSR, MRPL23, PAF1, PSMC2, FAHD1, CHORDC1, MYG1, SF3A2, FDXR, COG3, KRT6A, KYAT3, RAP1B, PRPSAP1, IRF2BP2, HSPA4, GORASP2, CBX3, NUCKS1, LETM1, ECHS1, CHLSN, NUTF2, TUBB4A, SMPD4, GOLT1B, EIF4A2, ATP5PO, ATP5F1D, LRPPRC, CAMK1D, AGPS, TMEM237, PSMD7, TXNDC17, CLNS1A, RPL35, DR1, BASP1, MTDH, RARS1, LANCL1, ESYT1, DHX15, ALDH18A1, PTGES2, EXOC8, SUMF2, DDX6, DCTN3, MRPL44, CSRP1, PSMB1, PSMC4, MRPL40, PRAF2, PSMD4, CRK, SNRPD3, RANBP1, EEF1A2, HSPA13, LYZ, SF3B3, PDCL, SLC25A24, PROCR, GOLM2, LAMP2, RPA1, VPS4B, EIF2B2, PPP1CA, DDX20, NAA10, ERLEC1, ADI1, RPL19, HSPA5, LRRC40, PPP1R3D, HNRNPH3, PRMT5, REEP6, GINS4, MYLK, SCAMP1, ALDH9A1, NCAPG, MDH1, ERH, SLC35F6, DIAPH1, DYM, CWC22, EIF3A, SERPINB12, YWHAZ, PRKDC, BLOC1S2, PDIA6, RFC5, HARS1, TTC1, RPS6KA3, EIF4E2, PMPCB, S100P, ARL1, NIT2, GBA1, PGPEP1, IMPA1, TPM3, PHKG2, HIKESHI, RPS12, RPS6KB1, AKR1D1, FH, AFG3L2, TNPO1, CTSD, RPL6, XRCC6, COPS7B, HSPBP1, ACAD11, NUDT1, SGTA, IK, COPG1, DHX16, ANP32E, DNAJB1, EML2, SYNGR2, STIM1, ESD, LIMA1, RTN3, MAP2K3, HAGH, PFKL, ASAH1, HM13, SNRPD1, GMPS, MRPL15, STAT3, OSTF1, BIN1, ARG2, TACC3, APEX1, RABEP2, TACC2, RRM2, POLR2H, RPS15, PPP6R3, GALNT2, AK1, CTTN, H1-10, POLR2E, PAK1, PSMD8, PDLIM5, AAMDC, YWHAQ, IFI30, DBNL, CHMP6, VCL, RAB21, PRKAR1A, XPNPEP1, CAPNS1, PKN2, TMED2, SFPQ, CCAR2, ABCB7, PRRC1, CSDE1, NDC80, HPDL, ACTN1, CLPTM1, STXBP2, FKBP9, PNPO, CRABP2, GATD3, PDAP1, MOV10, CLIC1, ELMOD2, ATG3, GNS, ENOSF1, HLA-B, ANP32A, TBCD, P4HB, OGDH, TOM1, RPL27A, AKR1A1, CLUH, DUSP3, HSPD1, DNAJC3, RPL10A, GTF2F1, DARS2, BPNT1, SDCBP, NIPSNAP1, CSTA, IGF2BP1, PLS1, PCMT1, UQCRC1, IMPA2, YKT6, CAVIN1, EIF4G3, CMPK1, FIBP, GLOD4, ADA, ALDH1B1, TSN, OSBPL2, RDX, LDHB, SSR1, SPC24, FTL, MYDGF, DBI, PSMB3, PCBP2, TP53I3, SACM1L, DNAJB4, RBP7, ATP5F1A, APPL1, STMN1, NDUFAF2, FANCI, SRSF3, RPSA, GET4, HSD17B10, UAP1, YTHDF2, EIF2S2, GFUS, KPNA4, RNMT, EGFR, RAB10, NARS2, TPMT, ACOT9, GNL3, HPRT1, PSMA7, RANGAP1, NUCLEOLIN, CAND1, MARCKS, AARS2, NASP, POR, VPS45, ZC3HAV1, SNX9, ALYREF, SRP54, DPH5, FAM50A, DCD, UTS2, NOB1, FUCA1, EEF1D, HACL1, PC, P3H3, NSUN2, IMPDH2, MAP2K2, SNX4, TIMCC, CANX, SUCLA2, CUL2, HACL2, ERP44, EPB41L1, NGLY1, PSMD11, KPNA1, EFTUD2, CPNE3, SLC1A5, ERGIC3, HDDC2, GPX1, GRB2, RPL31, RPS4X, PSPH, RPL4, NCCRP1, PCYOX1, RAP1A, MFN1, AP1S1, ABCE1, RPS28, AKR7A2, SERPINH1, CCDC22, ENDOD1, SKP1, COG5, PEA15, AK2, PAPSS1, SNRPD2, FAR1, TOR1AIP2, TUFM, INF2, PDIA4, PDHA1, ALDH3A2, IMMT, H4C1, PTPN11, CSTB, DAZAP1, MYO1E, CTH, ALDOC, NT5C2, TTC27, COPE, COPS3, MRPS6, RAN, CFAP36, MRPL9, HDLBP, SSBP1, SRPK2, SARNP, RPRD1A, PRMT1, CD99, CPD, GFPT1, S100A4, COA7, ADD1, PYCR3, TRIM25, MRPL11, IARS2, ARPC1B, NDUFA10, CPNE1, UBA3, FBXO22, TXN2, DCPS, RABGGTB, SRPRA, UGDH, CRYZ, KRT9, MEMO1, RPL35A, GOLPH3, DBN1, SNX2, GSTM3, STT3B, TPT1, ACSL3, CAMK1, TXNL1, CKAP5, NELFA, B4GAT1, EHD1, TMPO, LUC7L2, HMGCS1, HNRNPA2B1, TAPBP, HSDL1, HNRNPDL, SH3BGRL, DPCD, GDI1, PRDX4, PPAT, RPN1, FAF1, SPECC1, FAF2, CNBP, ACADS, IKBIP, PIP4K2A, SEC23IP, TRAM1, RACK1, MATR3, AZGP1, SH3GL1, PPP1R13L, POLD1, TCOF1, TAF15, MAP7, GYG1, PTPN23, OPTN, UBA2, AP2B1, RIMOC1, PRKACB, SAP30BP, PHGDH, VPS50, SEC31A, SLC25A5, TRIM29, NUDT21, RPS8, TIPRL, DNAJA2, NUDCD3, MRPS27, PURB, SNX27, PLOD3, PDK3, ERO1A, MRPL37, BZW2, CDKN2AIP, MIA3, CDK5RAP3, BRAT1, STAT1, SCFD1, SYNCRIP, EXOSC4, IGBP1, PAFAH1B3, SIAE, AKT1, RAB1A, DAD1, REEP5, SQOR, PPP2R5A, PON2, RPS19, VCP, COTL1, LIMCH1, ANK2, NUDT5, PRIM2, SCAMP2, PITHD1, PPP1R18, COPS2, NLN, TPP1, APOL2, PDXK, FDFT1, FAM91A1, TMEM41B, QNG1, TRIP6, ALMS1, TSFM, PDCD10, KRT77, SNX5, TRAP1, ASCC1, BAG3, AFAP1, DDRGK1, RER1, CAB39, EIF3J, SAR1A, RDH10, HOOK1, COG6, SRRM1, BTF3, DDX23, PEX14, PNPLA6, RANBP3, PFDN5, CLTB, CERS2, COG8, PICALM, MRPL12, KIF5B, PSME1, TRA2B, DDX47, CNOT12, NUP62, IGF2BP2, TTC4, YIF1A, DNAJC7, KRT7, ECHDC1, PPP6C, AGA, SSR3, PKM, L2HGDH, PPP3CA, GLT8D1, PBK, ACTR1A, VASP, POLR1C, OSGEP, ADAM10, AKT2, HDGF, INPPL1, ELAVL1, CD63, IL18, SUCLG1, IARS1, PRRC2C, ISYNA1, XRCC5, TM9SF2, FDPS, RPL12, HMBS, SFN, RPAP3, PSMC6, RBM25, PSMA6, CTNND1, TXNDC9, LARP7, SHC1, DNPEP, AP3B1, HSP90B1, NUP155, PUS7, PRKCSH, ELOC, NQO1, MAGED2, NAP1L1, GOLIM4, TCP1, ERMP1, ATP5MG, PTGES, RELA, EIF3E, PGM2, FDX1, HSPB1, NRDC, XPO5, ZMPSTE24, GPX4, UQCRC2, HK2, PRPF40A, KRI1, BROX, ASNS, RPS3, NELFB, SLC39A7, G3BP2, NCBP1, TMT1A, TBC1D5, TMEM192, NUP210, EMC3, PIGK, PANK4, PFN1, SPR, HDHD5, SELENOS, GLRX5, ISY1, NUP98, RPL23A, MGST1, AHSA1, EIF3K, EPRS1, EIF4A1, SPC25, ITGAV, OSTC, ARL3, UNC93B1, EHD4, TBC1D23, PPP2R1B, PDSS2, SCP2, COQ9, PSAP, ME1, SRRT, DDX5, KRT1, RPL9, MRPL10, HSPA4L, PDXDC1, TMEM205, ABRACL, CCDC124, EIF2B1, TMOD3, IQGAP1, PPP1R7, KLC1, GLG1, PTMS, RNH1, CUL1, SUCLG2, MCM5, CHMP4A, NDRG1, CALR, PFDN6, CKB, GTF2E1, MXRA7, SRI, SSH3, EIF4G1, RAB32, PSMB5, CHMP1B, ETFB, PSMC3, CBR3, PLOD1, FLG, MRPS22, SSRP1, AMPD2, EIF4E, SH3GLB2, HMOX2, CACNA1E, COPB1, YWHAE, TAB1, UQCC2, RAB24, COPB2, NDUFS3, VPS51, ACTR2, MTHFD1, EIF3L, YME1L1, TTC38, UGP2, PPP3R1, PDLIM1, IWS1, SPCS2, SMAP1, RPS6KA1, ZRANB2, KRT14, ARPC2, LIG1, TMEM43, TMED4, IGF2BP3, MAT2A, CASP14, GBE1, PGM3, COPS4, METAP2, CREBRF, RTCB, MCM3, CROCC, PUS1, DNAJC9, MNS1, VDAC1, ITSN1, PTMA, TNFAIP2, CCDC93, SEC24A, PRMT6, HSPE1, ITGB1, AIP, SF3A1, SLIRP, OGFR, FLAD1, KLC2, TMX3, CYP2S1, EIF2B4, LYAR, GRHPR, PTPRF, MTAP, PPP4R1, MRPL19, CLPB, PFKFB2, SYMPK, PSMD1, RMDN1, TRAPPC5, UCHL3, ABCD1, CAPN2, APRT, EIF3G, DAB2, KHSRP, PLD3, HAUS4, TRMT112, HLA-DQB1, SRP9, ACO2, NAXE, CAP1, HSPA9, FLNB, TBC1D15, PGRMC2, TTLL12, PSMA2, SORBS2, PTGES3, PYGL, CLCC1, TMX1, PMPCA, EFHD2, SRSF2, LSM14A, RPL8, HNRNPA3, CSE1L, DOHH, UBA6, MIA2, ATG5, KRT34, AK4, UBE4A, GMFB, P4HA1, DDX1, DXO, AP1B1, HEXB, UBE2L3, DHCR24, ARIH1, ANAPC7, AHCY, CYP20A1, SMC4, URI1, MSI2, GET3, CAPZA1, RAB8A, HAT1, CHAC2, HEATR3, SNRPA, PTPA, RPL26, CYB5R3, STX18, TSC22D1, RPL24, ADH5, PRXL2A, KRT17, RGS10, DCTPP1, IDH3G, NUP85, PRPSAP2, SETD7, MASTL, SPTAN1, HPCAL1, EEF2, GANAB, ARF5, DHFR, TCEA1, PSMB6, JUP, EIF3D, GGCX, UBAP2L, PEX16, HYPK, TMCO1, SH2D4A, CDK5, DTYMK, RHOA, VDAC2, FNTA, YBX1, HINT1, TUBA1C, RECQL, TMEM97
Column: ja5c14634_si_001.txt--Gene_names

Paper: PMC12679622 (part 1 of 2)
